Paper: PMC8873581
Source: Rummagene, which extracts columns of genes from supplementary tables. Genes are given as human symbols even where the study used another organism, and not in the table's order.

Column: Table_1.xlsx-DEG_InR_vs_IR-ensembl_ID
Caption: List of Differentially Expressed Genes (DEG) comparing gene expression from Immunological Non-Responders (InR) versus Immunological Responders (IR) CD4+ T cells, obtained by GEO2R software using the public microarray dataset GSE106792 from Gene Expression Omnibus (GEO). Table shows Illumina gene entries converted in ensemble entries, gene symbols and gene titles. Gene expression is shown as Log2 fold change and -Log10 p value  Click here for additional data file
Genes (1139): ADD1, DFFA, AAR2, LARP4, ITM2A, ABCC4, PTK7, BCCIP, YIPF5, TCF25, HMGB2, ANO10, SSR2, SYF2, PHKG2, ASNS, FAM13B, GFOD2, TMEM11, KPNA1, FBXL12, PDK1, PPHLN1, WRAP73, LYRM9, LBH, EVA1B, RALA, SRSF4, SHISA3, KCNIP3, FBXO7, MOB3C, RBPJ, ZCCHC8, CSNK1G2, GPBP1L1, CREBL2, RNF121, CIAO1, NBPF8, SPATA13, TRAK1, BCL7B, GNA13, MAP4K5, FAM120AOS, BANF1, ALDH5A1, NPRL2, EEF2, UBE2E1, YDJC, GNPNAT1, SEC14L1, SAR1A, VDAC1, PABIR1, POLR3F, TMEM135, BLMH, ZNF146, TUBG1, EXOC4, DENR, CAT, NELFB, ARRDC1, BNIP3L, ATP6V0E1, STK38, ZNF680, RPRD1A, SYTL2, ZMYND8, UQCC1, ZAP70, LIMS1, SNRNP35, FAM174C, APH1A, MICU1, UBXN4, KLF6, STIM2, TREX1, SP140, IMP4, MED8, ATG14, F8A1, NDRG1, AHI1, CTCF, RER1, HNRNPLL, DPP7, THRA, CHM, WDR20, SEC22A, FBXW7, CBX1, RWDD1, SLC13A1, PPCS, BLTP2, KCNN4, IMP3, MPST, BRD7, C10orf88, KAT5, CHERP, CGGBP1, LRRC8D, UBR3, NUMA1, CDC5L, KDSR, DUSP22, SFSWAP, CLUH, RBM38, WIPF1, PWWP2B, RANBP1, ZSCAN2, UNK, SNRNP70, MSN, RBM7, CHD4, COIL, RPS15A, STYX, RBBP4, RFX7, PGAP2, RETREG2, ZFAND3, UBR5, RAB6A, RGS17, PLIN2, BABAM1, NPIPB13, TUBGCP2, RIC8B, AGTRAP, PARP15, HIKESHI, ZNF280D, GID4, CPNE8, VPS37A, YJU2, TIAL1, VPS37B, NPIPB2, CCDC85C, CNOT8, CLPTM1L, UTP3, SBDS, MIEF1, BCL2, RALY, CDK5RAP3, LYRM7, DNTTIP2, EDEM3, SLTM, TDP1, GANAB, CDC50A, ARCN1, IFT57, DYNLRB1, H2AJ, TMEM106B, FCHSD1, ANK3, BTAF1, DDX19A, NFYC, NOL9, UBR4, ZMAT3, ATRAID, CAMK4, THOC2, AKNA, UNC5CL, SRP14, DENND6A, PAIP1, MIER1, TM9SF3, SUCLG2, SLC30A9, NR3C1, UNC119, UBE2Q2, DYNC1H1, PTPRE, RABL6, CORO2A, UQCRH, ACACB, ZBTB43, DROSHA, EIF2B1, GNG5, ZNF777, ZNF462, PELI1, MRPL21, CYBC1, PBRM1, F2, LRPAP1, TMEM200A, ELK1, PARP9, ATF4, MRFAP1L2, OR4C13, NT5DC1, PKIA, GCC2, SMAD7, NUP98, RWDD4, CHCHD3, CCDC47, AKAP17A, ATP6V1G1, KCTD18, RERE, EHD4, MAZ, XAF1, ARFGEF1, FYN, BCLAF1, SYT11, TRIM24, CAST, WWP1, ABHD17A, KLHL22, TRAPPC3, ZNF302, NELFCD, KIF3B, ATPAF1, ZNF784, TRA2B, KCTD10, CD99L2, OXA1L, ZFP91, GCDH, MPLKIP, RPL7L1, ZNF148, SIPA1, RRM2B, ETF1, LOC128125814, GMIP, CDK11A, SERBP1, ANKRD36C, SPAG1, PCM1, DNAJC4, RNF125, ATP8B2, EIF4H, SCYL3, SULT1A2, TRMU, TSC22D4, HIPK2, CNST, CCDC12, KPNB1, TATDN1, EIF3G, STK11, LEMD3, TRAK2, MRPL43, ADPGK, MAD2L1BP, SNX6, DIAPH1, NUBP1, FIP1L1, CDC42, NABP1, PAG1, UBASH3B, KIF1C, TUBA4A, ZC3HAV1, PUSL1, TRMT10B, IRF2BPL, TOGARAM1, RDH11, MRPL3, YWHAG, POP7, ST13, SPAG7, TADA3, TMEM14B, HERC5, EEF1AKMT3, LNPEP, IFIH1, CLCN6, FAM241A, HS1BP3, SLC50A1, GLA, TMEM9B, EAF1, TRAPPC2B, TSN, HSPE1, B4GALT2, RHBDF2, SLIRP, SETMAR, NEK1, RPL36AL, VRK3, PCGF6, ACADM, KIF13B, DDX41, RPL5, IL11RA, NXT2, AUP1, ING4, SMARCA2, UEVLD, COMMD2, PNRC2, POM121C, MED1, AP5B1, RANBP9, HERPUD1, CDIPT, SDR39U1, EIF3F, COPS2, SPTLC1, NPIPB11, CYP4V2, DDX1, KPNA6, GOLGA8A, GAR1, TRAPPC6A, MRPL41, KLHL5, PABPC4, POLR3GL, RBM5, EIF3A, FADD, ZNF346, FEM1A, LMO4, ADRM1, ANKHD1-EIF4EBP3, FXYD5, HK2, CHMP2A, MRPL20, IFI16, GLE1, TRMT2B, ARL16, WDR74, SEC14L2, JUND, ACAA1, CSAD, CREBBP, TMED4, SDHC, TMBIM1, TOMM22, TMEM109, NELFA, STK36, ILF3, CERKL, ZNF365, ERGIC3, NUTF2, ORC2, TPRG1L, ARHGAP21, CAMK1D, SNAPC4, RAP1B, LRRC58, ANP32A, GAGE10, SPAST, VPS50, DELE1, LYRM1, ZNF428, ZSWIM1, POLR1E, NCK2, C2CD5, TPI1, SNW1, KIAA2012, DBT, SIRPG, SH3BGRL3, UBE2D2, ELOVL6, TUBA1A, FOXN2, MCRIP2, RSRC2, TP53INP1, ZNF207, GALNT2, RBM14-RBM4, GOPC, BEX4, OS9, KLHL3, ANTXR2, GSTP1, EPM2A, SF3B5, ALG5, LHFPL6, SETD3, MAGED1, HNRNPUL1, SLC35A4, PTPRA, ZBTB11, STAG1, LGALS3, SLC75A1, ITGA6, INPP4B, UBE4B, EIF4E, TMEM17, PGAM1, RWDD2A, TAOK3, PRDX2, PDHA1, PFKM, SNRNP200, OSTC, CPSF4, ERI1, LYRM2, PAPSS1, STX16, RGPD2, MAPKAPK2, MARS1, URI1, UIMC1, RAF1, SCAMP2, EIF6, YBEY, SSBP2, PCBD1, INTS1, PRPF19, ROCK1, NDUFA10, TMEM156, TUBA1B, BMAL1, SACM1L, GTPBP8, RAB5B, MPRIP, TMED7, ATP11B, TIMM23B, WDR44, EIF5B, RPL24, C15orf40, SLC25A32, COPA, CHPF2, CNIH4, UBE4A, TMEM39B, GNAI2, USF2, FYTTD1, GCLC, ZXDC, TMEM147, CEP135, RNGTT, STX10, PLEKHF2, NFATC1, NSMAF, NGDN, RAB6B, RPL13, CASC3, PNISR, HSCB, PIAS2, BMPR1A, ANKRD36, SRPRB, DPAGT1, VPS36, WSB2, HNRNPU, ECHDC1, MACROH2A1, BCAT2, NUP85, CSNK1G1, EMC3, TMEM80, PPIAL4H, ISG20L2, METTL17, RPIA, NCOR2, SH3TC1, SUCO, CHD3, DNAJB12, TRAPPC2L, RETREG3, MPI, SKP2, SCAMP1, ZNF143, ARFGEF2, DDX17, CTSD, RASSF1, PCMT1, ACTR3, MSL2, ASCC3, GTF2F2, AGA, SLC25A4, PCMTD1, MED24, CYLD, ATP5MC2, ABL2, BIRC2, CYP51A1, RPS6KB2, VSIG1, PGRMC2, LEPROT, MRPL34, HDAC4, EMC1, GCN1, RAB35, USO1, KIZ, WDFY1, ETS1, SSBP4, UFM1, BRI3, CNIH1, NUDT16L1, PIP4K2A, STIP1, HDHD2, COLGALT1, COMMD9, TDG, BRD3, EXT1, UQCRFS1, TRIAP1, SIGMAR1, TMEM208, PIGO, LOC114841035, ARMCX6, ASB1, PATE2, EDF1, BBOF1, SLC12A2, AAK1, GPR108, DENND4A, CLDN14, LRRN3, ZNF605, CNOT11, FGFR1OP2, ZBTB49, COX10, IDH3G, GIMAP8, DAAM1, CROT, EIF2B5, NAA30, PCED1B, ABLIM1, SETDB2, GPS1, POLD4, CCDC88C, CYP4F2, R3HDM1, HMGN1, ACO2, TSC22D2, LARP7, INTS10, STX8, HPCAL1, NOP14, F11R, MMS19, RBM39, BRD4, EEIG1, CELA1, SP4, PURA, GMPPA, RABGAP1L, MAP10, COX5B, G3BP1, MRPL19, EPB41L2, SEC22C, JUN, MRPL52, EXOSC6, MXI1, AP2S1, MRPS27, HMGCS1, UBA52, SLC7A1, GRB2, RPS19BP1, ATP2B1, MYO1G, TMUB2, SOCS4, ZNF75A, DHX38, PEPD, TSLIG1, SCAND1, POC5, CLIP1, GNAS, BIRC6, OLFML2B, PPP2R2B, ORC5, ZZZ3, DHX30, RNF149, XPNPEP1, MBNL2, XRN2, RPS21, DDX39A, AMMECR1L, TNIP2, NPIPB5, DCAF12, TSPAN17, ZFP36L1, LSM5, LOC728743, OFD1, SEC61G, PARP4, AHCYL1, BUD31, YY1, SEPTIN1, HMGB1, PTPN4, ATP1B3, UBASH3A, WTAP, ARPP19, OTUB1, EP300, TANK, USP21, KLRG1, BIRC3, UBE2J2, RAB11A, CHST2, OXR1, DDHD2, EIF4G1, CASP6, NME2, PSMD13, GPR65, ZGPAT, EVI2A, TOX4, PM20D2, PLCG1, AGL, PPP1R3F, ENDOG, NCOA7, PHB2, NAA50, NAA10, MED13L, HIGD1A, TAFAZZIN, MBP, ALYREF, SLCO3A1, ARPC3, ARF1, CMPK1, TSEN15, CENPL, NEDD9, ASB13, TMX4, TIPRL, XRCC6, ENTPD4, MMD, SNRPA, RASA1, AMBRA1, NAA25, CCDC91, SNTB2, FXR1, MLX, NLK, RBM12, HSF2, ZMAT2, RNASEK, UBE3A, LUC7L3, SERINC3, ELAC2, UBE2N, HARS2, NIPA1, ADAR, PMF1, TMEM160, SACS, TALDO1, PTPN11, PRKAR1A, ALDH9A1, PPP3CC, CCNB1IP1, KMT2C, PCBP2, AP3D1, CPOX, C9orf78, GPAA1, ADGRE5, FBXO32, PSMD4, SMARCA5, NDUFAF4, VMA21, VIM, RNF126, GOLGA1, RNASEH2B, BMS1, GLS, ARID4B, PARL, ZC3H7A, NPM3, RRAGB, NUP153, HNRNPM, APOLD1, MAPRE1, SMARCC2, RPS6KB1, BNIP1, BST2, CTDSP1, CLTB, CTSA, DR1, NONO, COA6, NOP56, AUTS2, OTULINL, NOL8, RO60, PPAN-P2RY11, MTX1, MED15, GFPT1, TUBB4B, SDF4, EIF4A2, CISD2, MTHFD2, ICOS, C1orf122, FBXO46, THADA, ARRB2, SH3YL1, CSDE1, YEATS4, GCC1, PFN1, TMEM263, APEX1, SFPQ, PRRT3, CD37, FRYL, CHMP5, ARL6IP5, VWA5A, S100PBP, B4GAT1, GSKIP, XPA, EIF5, PLEKHF1, ARHGAP45, IFFO1, RMC1, RPL3, XKR8, FRMD8, ADCY3, TMEM169, PDSS2, MADD, UBE2K, PTPN1, UBAC2, HMBOX1, MOB1B, TRABD, KARS1, ZZEF1, PTS, CSNK1D, CYBA, CD53, PCP4, IQSEC1, PPP1R21, ZDHHC23, ANKRD36B, SLAIN1, CCZ1B, PARP10, RUNX1, COPE, ASB8, ANAPC5, MARK2, COG3, LARP1B, GMEB1, TAF6, EMP3, RPS15, FAM53B, CFAP36, C1orf159, DICER1, EIF3D, SHISA5, MUC1, MRPS30, ZSCAN16, KLHL7, CEPT1, SUGP2, TLK1, MAP3K7, LZTS2, UGDH, NSD1, M6PR, ARHGEF1, HNRNPUL2, DMXL1, EID1, TOP3B, SRP72, SLC27A1, KBTBD2, PIH1D1, TRIM73, GATA3, NMD3, CARD19, AKAP8L, CFLAR, GTF3C1, ARHGAP30, RBM15, NIPBL, AKR1B1, SLC35A5, KTI12, ZBTB2, FLI1, TMEM126B, PPIE, GTSF1, STAU1, PPP1CA, MTRF1, ZNF394, STARD3NL, TEP1, ZMAT5, CTNNBL1, ZBTB44, BRK1, CAMLG, MTMR3, PGK1, CRY1, EIF3B, RSL24D1, CYTIP, TAF4B, DCAF13, AKIRIN1, EIF3H, ABCB10, TTC27, SUMO2, TNFAIP6, SAMD9, NR1H2, AFTPH, MIIP, ZDHHC5, WASF2, XRN1, S100A4, PRIM2, XPO4, CYB561D2, ORMDL1, ERCC1, SEPHS1, UBA1, ARF5, TSC2, TAGLN2, ZHX2, PRKDC, MAP2K7, RAB3GAP2, DEXI, MAPKAPK5, MGAT5, TLR1, RNF40, CIRSR, ATXN7L3, RBM25, SHARPIN, PSMD5, WDR37, TAF1D, TCEAL8, TIGD7, RBBP6, PREX1, CMTR1, PFDN1, CAPNS1, BBS7, TAS2R39, LSM6, STRN4, RASAL3, STAMBP, UQCC5, RPL22, NSUN6, SMNDC1, PHYH, NADK2, SAMSN1, ATP5F1D, DBP, EXOSC10, PTBP1, FZR1, CSNK1G3, OSBPL8, NDUFV1, ACVR1, SEC31A, MRPL23, PDPK1, E2F3, MAFG, EMC4, WWC1, MRPL18, WSB1, ATP1A1, TRIM28, SLC38A2, TSLIG3A, SRSF10, CCDC90B, GNB2, ZNF335, DAZAP1, TRMT1L, RUVBL2, FCRL3, TM2D1, DBR1, GRAP, COPG1, ADIPOR1, LMAN1, SLC30A7, GCNA, P2RY8, PERP, INTS8, ZSWIM8, WDR24, FAM107B, GIMAP7, FMC1, NSDHL, PRKRA, DDX23, MKRN1, INO80E, ZC3H8, HNRNPK, SMARCD2, KDM3B, EIF2B3, RASGRP1, CLTC, MAF1, ATMIN, PTBP3, KLC1, MAP2K2, EHBP1L1, P4HB, ZFAND1, TRAPPC6B, ID2, TBC1D10A, BCLAF1P2, SRPK2, ALDOA, PSMG2, STARD7, SMIM12, ARF3, DCTN5, SP3, RAB28, AP3B1, MAP3K1, ELOVL5, PPM1B, SLC25A14, SNAP23, PAK2, RPL17-C18orf32, ARMC1, MAPKBP1, TRIM21, LY96, HIVEP2, DBNL, SF1, BRD10, PRPS2, PIGH, CST2, FERMT3

Column: Table_1.xlsx-DEG_InR_vs_IR-Gene_symbol
Genes (1222): TMEM126B, COA6, CBX1, TIPRL, ZNF280D, SCAMP2, RUVBL2, INPP4B, C18orf32, SLC25A32, TMBIM1, PFDN1, TRAK2, GRB2, GNAI2, DCAF12, LEPROT, HNRNPK, TMX4, MBP, CDK5RAP3, INTS10, MCRIP2, ERGIC3, RSL24D1, BRD7, SMARCA5, RSRC2, ZGPAT, RAB6A, TDG, YBEY, FERMT3, HMGB1, PIGS, ATF4, HMGCS1, TMEM200A, RNASEK, ADIPOR1, TRAPPC2B, MRPL43, CNIH4, TOP3B, MRPL52, G3BP1, HLA-B, COX10, PFKM, ZNF784, PATE2, CNST, ATP2B1, CHD4, EIF4A2, KCNIP3, STIM2, ASB13, SRP14, SRSF10, AKIRIN1, CLTC, INTS11, DHX38, HDAC4, COX6A1, SNW1, MBNL2, PHYH, RAB6B, EIF3B, CRY1, NCOR2, ARF3, STARD7, YEATS4, EIF2B5, STARD3NL, NR1H2, NCF4, HNRNPUL1, BIRC2, TRIM21, NUTF2, R3HDM1, AAK1, EIF2B1, GLE1, MTFP1, PPP1R11, CROT, SCAND1, UEVLD, ZNF208, NOMO1, PIAS2, E2F3, SLCO3A1, SACS, TUBA1C, SLC71A1, MICA, RNF125, ZNF365, RAB40B, COLGALT1, KTI12, FMC1, TLE3, ZDHHC5, RWDD2A, CCZ1B, POLR3GL, UBAC2, PPP1R18, BTAF1, RAP1B, CHMP5, KLC1, MRPS30, MPRIP, FBXW7, RRAGB, BCCIP, BRD10, EMP3, KAT5, NPM3, PUSL1, CYLD, C15orf40, BUD31, SFPQ, TSC2, UBE2N, RPS3A, NOP14, CLTB, GLA, C1orf159, KPNA2, ARID4B, WDR24, OXR1, EIF3E, PDHA1, PPHLN1, COMMD2, NABP1, NUBP1, DEXI, RPS15A, TRAPPC6A, ABCC4, SLC38A2, BLMH, ETF1, GNB2, CREBL2, EXT1, HARS2, TAGLN2, S100PBP, KDM3B, LRRC8D, ARF5, DENND4A, CD53, LZTS2, SNAP23, BRD3, CHERP, EIF3A, WDR37, MPST, GOLGA8A, ANTXR2, ILF3, DDT, SACM1L, NME2, DR1, LRPAP1, KIZ, GNG5, RGPD1, MAPKAPK2, LUC7L3, PGAP2, EPM2A, NUP98, STRN4, KCNN4, PIGT, CCDC90B, SRPRB, DDIT3, LSM6, CCL5, ATP6V1G1, AFTPH, PTMA, COPS2, NMT2, NONO, TUBG1, GMIP, PLCG1, CSNK1G2, UBR4, RIC8B, CLIP1, RABGAP1L, SETD3, TRA2B, DENR, MMS19, CYBA, TSEN34, PARP9, GNAS, SLTM, ARRB2, NAA10, STYX, ZBTB44, CHPF2, USP21, PGAM1, TSEN15, MCRIP1, PAIP1, ZNF207, NELFA, GAR1, BCLAF1, GANAB, SP4, UFM1, ZNF680, TRMT2B, DCTN5, NSMAF, ARHGAP21, MFSD11, CYP51A1, TMEM14C, GCC2, CARD19, SULT1A2, PLCH2, MRPL23, TMEM156, PLIN2, TSLIG1, DBP, LMAN1, EDF1, MICU1, SIRT2, MAN2B1, PARN, KLHL5, DBT, YWHAG, DROSHA, FRYL, MYO1G, TAF6, GCLC, PKIA, CSDE1, SF3B5, NMRAL1, TADA3, ACO2, BBS7, C1orf122, AGA, CEPT1, KIF3B, PSMB3, POC5, UBR5, SYF2, TRIAP1, LIMS1, KCTD18, WDR44, GMPPA, KBTBD2, ATAD1, EIF4A1, IFT57, DUSP22, CSNK1G3, C6orf47, TPRG1L, ATP5F1D, TAF1D, CYP4F2, CTNNBL1, B4GAT1, CPSF4, SP3, BNIP1, GCN1, ZBTB11, NR3C1, TP53INP1, HNRNPLL, MXI1, MAPKBP1, THADA, ABLIM1, ARMC1, ZNF302, AUP1, XPO4, SSBP4, PCED1B, NXPE2, SIGMAR1, SH3YL1, WTAP, USO1, GMEB1, ZMAT2, ATRAID, RRM2B, SYT11, ANKRD11, ASCC3, SEC22C, KANSL1, TMEM160, TRAPPC3, EHBP1L1, P2RY11, HK2, ZBTB22, SDF4, ALDH9A1, IRF2BPL, STAU1, DDX41, HSCB, MRPL41, PHB2, PDPK1, OTULINL, GCC1, TMEM39B, BLTP2, UBE2D2, METTL17, BCL2, OLFML2B, BRD4, GSKIP, LARP1B, ORMDL1, AHI1, SLC27A1, WWC1, FRMD8, P2RY8, SH3BGRL3, NDUFV1, NUDT16L1, ZSWIM1, F8A1, PSMA2, COPA, PTK7, TLK1, TOMM22, GCNA, FBXL12, CAPZA1, TMUB2, FBXO32, BMS1, NIPBL, VPS37A, LMNTD2, GPANK1, AAR2, TMEM109, CCDC47, PRPF31, NOL8, ARRDC1, RFX7, PPP3CC, RPRD1A, JUND, SIPA1, LOC728743, WDR20, TRAPPC6B, RPL7L1, ST13, DDX1, MRPL3, WRAP73, NDRG1, FKBP2, INO80E, CSNK1G1, HLA-A, SFSWAP, KIF13B, RBM15, RAB5B, CORO2A, EPB41L2, ERCC1, PPP1CA, RPIA, GTPBP8, TRABD, PLEKHF1, EDEM3, SLC39A4, XRN2, BIRC3, EIF1AD, PPIAL4A, RDH11, SHARPIN, ZNF148, ANO10, TMED7, PDXDC1, ARFGEF2, MED15, FCHSD1, IFI16, CHD3, ITGA6, MAD2L1BP, PIGH, GNA13, SPATA13, MAP3K1, PPP2R2B, MAP2K2, RNF121, MAPKAPK5, RAB28, HIPK2, FCGBP, NAA25, TANK, MAFG, PPP1R3F, RRN3, PABPC1, DHPS, NADK2, AKAP17A, VWA5A, EEF1AKMT3, RAB43, POP7, EIF4E, MACROH2A1, LRRC58, RASA3, SNRNP35, SCYL3, EEF1D, ARPP19, CNIH1, ARHGAP30, BMPR1A, NELFB, MB21D2, ZFP91, MAP3K7, MED8, TNIP2, PAK1IP1, STK38, CAMLG, PMF1, ELOVL5, TMEM147, NXT2, NSDHL, NAA30, TCF25, MSN, KMT2C, SLC35A4, TMEM11, FXYD5, USF2, NEK1, ANAPC5, VPS36, KPNA6, ANKRD36B, LSM5, HDHD2, ARPC1B, DICER1, RPL24, KLHL3, EIF3D, PCMTD1, LGALS3, TAPBP, PRRT3, AMBRA1, RBM25, NEDD9, SHISA3, ELK1, UBA1, CHM, CLN3, PRPF19, EAF1, DXO, AUTS2, SMAP2, GNPNAT1, CTDSP1, ERI1, RBM39, SURF4, EHD4, OXA1L, CLCN6, SMAD7, ARPC3, RBPJ, SEC14L1, ZBTB43, VPS50, ALDOA, SMARCA2, UBE2J2, ZBTB49, LMO4, AKAP8L, AGTRAP, NSD1, ORC5, TRIM28, EEF1B2, ARHGEF1, CDC50A, PARL, COMMD9, ZFAND3, EIF2B3, RPS21, NUMA1, SOCS4, RAD17, C9orf78, IBTK, FLI1, UTP3, SUMO2, EIF4G1, KARS1, MRPL45, CDK11A, PCM1, SUCLG2, VDAC1, HNRNPU, TEP1, OTUB1, RBBP6, CCDC91, TBC1D10A, ZNF428, NLK, UBE2Q2, MSL2, ZMAT3, RALY, CSNK1D, CAT, RWDD1, SUGP2, RPS6KB2, IGIP, DDX39A, NUCLEOLIN, MKRN1, RGS17, ADPGK, CAMK1D, HNRNPL, NAA50, XRN1, SNRPA, SUOX, CPOX, POLD4, TSLIG3A, SUCO, PCBP2, MRPL20, LRRN3, RPL5, EIF3H, ZAP70, EIF3G, MIIP, ZMYND8, DBR1, MED24, POLR1E, CTDNEP1, ADD1, BIRC6, TCEAL8, SSR2, TATDN1, DDX23, DDOST, PSMD5, ICOS, SH3TC1, ACADM, MTHFD2, ZSWIM8, ZSCAN16, RWDD4, SLIRP, LARP4, WSB1, BRI3, PRPF8, FEM1A, PAG1, CASC3, ZC3HAV1, DCAF11, PIH1D1, DHX30, ARMCX6, SNRNP200, MTRF1, SOD2, KPNA1, ATXN7L3, TMED4, FYN, EID1, POLR3F, COG3, CTSA, PLEKHF2, RFLNB, MADD, IFIH1, TMEM169, CCDC85C, MAP4K5, UBASH3A, EP300, MRPL19, FBL, TSN, ATMIN, BRK1, SLC13A1, MED1, AP2S1, RETREG2, RPL9, SERBP1, FBXO7, UBE3A, CAPNS1, ENTPD4, ACVR1, EIF5B, TRMT2A, MPI, RNGTT, PPCS, C10orf88, UBE2K, UBR3, UGDH, RASSF1, PURA, HSPE1, ZC3H8, NOP56, ZNF335, TAS2R39, XAF1, NFYC, AKR1B1, ALDH5A1, NUP85, UBA52, ANP32A, ECHDC1, RANBP9, IMP4, STX8, MOB3C, CPNE8, GATA3, XRCC6, RANBP1, CMTR1, VPS37B, FADD, B4GALT2, HMGN1, SIRPG, GAGE10, YY1, TRMT10B, ZZZ3, MFGE8, CCDC12, RAB35, PREX1, OS9, SPAST, SCAMP1, ANK3, CHMP2A, HMGB2, ZC3H7A, AMMECR1L, ATF5, SLC35A1, GID4, MAZ, NCOA7, CCDC88C, DFFA, BNIP3L, GCDH, GIMAP8, SNX6, SEC61G, CEP135, XPNPEP1, GFOD2, SLC30A9, FAM107B, MARK2, PRKRA, AHCYL1, SLC30A7, NT5DC1, PFN1, ALG5, RHBDF2, LHFPL6, DYNC1H1, RETREG3, LARP7, SRPK2, LSM14A, ITM2A, PABPC4, INPP5D, ARHGAP4, NPIPB3, LYRM1, MINAR2, RABGEF1, HIVEP2, CDIPT, FYTTD1, EMC1, BABAM1, PLD6, OSBPL8, TLR1, ELOVL6, ZZEF1, MGAT5, DDX47, PTPRE, PRKDC, SAMD9, TMEM9B, ZBTB2, ECH1, ENDOG, RBM5, ATP1A1, NELFCD, KDSR, DIABLO, LDHB, CIAO1, UBE2E1, YJU2, CENPL, ZNF462, PM20D2, INTS8, STX16, SNTB2, RO60, TMEM14B, ANKHD1-EIF4EBP3, SERINC3, KIR3DL1, CD99L2, TAF4B, CFLAR, SF1, TOMM7, GPS1, DAZAP1, MTMR3, ORC2, PSMG2, LTB, RPS9, ATG14, POM121C, RNF126, TMEM263, RAB33B, MED13L, MRPS18B, NDUFA10, AP5B1, CDC42, CMPK1, ACACB, IQSEC1, TPRKB, CHCHD3, TRIM24, PDSS2, NOC4L, DNAJB12, IMP3, RUNX1, MLX, TMEM17, MPLKIP, ZDHHC23, ELAC2, FBXL6, TSC22D4, PABIR1, ATPAF1, RASA1, DYNLRB1, AP3B1, SUMO1, VIM, CLDN14, MGAT4B, TMEM208, UQCRH, ARHGAP45, PARP15, CNGB1, PNRC2, SMARCC2, SNAPC4, PARP4, SPTLC1, ATP6V0E1, SHISA5, RMC1, DDX19A, KIF1C, PGRMC2, SLAIN1, ATP5MC2, CGGBP1, STK11, GTF3C1, CISD2, TSPAN17, SKP2, ZXDC, ROCK1, RPS19BP1, MAP10, PNPO, PGK1, UBXN4, ID2, PTPN4, MOB1B, SCNM1, TDP1, PSMD4, FASTK, ARL6IP5, HLA-E, CERKL, EVA1B, CFAP36, GOPC, CASP6, KIR3DL2, RBM38, ADGRE5, TNFAIP6, ACAA1, ABL2, RASAL3, TAOK3, SP140, MIER1, ZNF706, MRPL21, FGFR1OP2, TALDO1, M6PR, STK36, SEC22A, AP3D1, TAF15, ZSCAN2, GLS, NSUN6, NDUFA5, ARCN1, WSB2, EMC4, ASNS, TM9SF3, FAM13B, SRP72, EEF2, PEPD, CYB561D2, SETDB2, DPP7, GIMAP7, CLPTM1L, ADRM1, PNISR, MRPL18, HBP1, STAG1, DBNL, STX10, PDK1, WASF2, ACTR3, XPA, PRPS2, SLC50A1, RASGRP1, HNRNPM, HPCAL1, GTSF1, P4HB, ATP6V1F, TM2D1, MAF1, PRKAR1A, PWWP2B, BCL7B, SMN1, ZNF143, VMA21, RNF40, SLC25A4, CSNK2B, UQCRFS1, GPR108, WDFY1, CNOT8, SDR39U1, LEMD3, EIF5, PSMD13, GSTP1, KCTD10, LBH, TIGD7, ARF1, TSC22D2, PTBP3, GTF2F2, NUP153, RAB3GAP2, PIGO, LTA, PCMT1, PELI1, NDUFAF4, RBM12, TOGARAM1, VRK3, C2CD5, JUN, CTCF, GPS2, DMXL1, GPAA1, MTF2, UBE4B, FAM174C, MAGED1, ATP11B, CLN8, HIGD1A, PAGR1, ZCCHC8, WDR81, COIL, GRAP, SSBP2, NCK2, RPL13A, FBXO46, SEPHS1, UBASH3B, FIP1L1, TMEM135, RNASEH2B, STIP1, NMD3, PAPSS1, TRMU, NOL9, MRPL34, BCAT2, FAM120AOS, SLC35A5, AKNA, PERP, SLC12A2, EXOSC10, DNTTIP2, ZFAND1, RERE, TUBB4B, CLUH, HLA-C, WIPF1, APH1A, FCRL3, CHST2, PPM1B, UBE4A, RAB11A, CLIC1, ZNF146, CTSD, GOLGA1, ADAR, RER1, ING4, ATRIP, RBM7, APEX1, KPNB1, THRA, HNRNPUL2, RBM4, LYRM7, COPE, YDJC, CNOT11, SPAG7, STAMBP, DAAM1, SYTL2, ZMAT5, TTC27, SLC71A2, ZNF777, BANF1, BBOF1, PPP1R21, KLHL22, CYBC1, PHRF1, PCP4, DIAPH1, SETMAR, PIP4K2A, KLRG1, EXOSC6, OSTC, NGDN, TUBA4A, LRRC56, TIMM10, UNC5CL, EIF3L, IDH3G, HS1BP3, PAK2, EVI2A, CYP4V2, PTPN11, RPS6KB1, ATP8B2, NPRL2, TOX4, TRMT1L, S100A4, ZNF394, CREBBP, COX5B, PTS, MMD, NIPA1, H3-5, ASB8, TRAPPC2L, ABCB10, ZNF23, AGL, FAM241A, WWP1, ZNF605, SLC7A1, CDC5L, TUBGCP2, DELE1, RALA, F2, SRSF4, VSIG1, PBX2, COPG1, FAM53B, FOXN2, DCAF13, PDCD6, LY96, HERC5, TRAK1, SMNDC1, HSF2, DPAGT1, CSAD, FZR1, CIRSR, RNF5, PHKG2, RABL6, SNRNP70, PTPN1, TADA2A, KLHL7, GMFG, ZNF346, PTPRA, ADCY3, HLA-F, LYRM2, CAMK4, MRPS27, RPS15, ARL16, SAR1A, YIPF5, ZHX2, LLGL1, BMAL1, HMBOX1, TMEM106B, MUC1, RAB4B, DDHD2, GPR65, EIF4H, PCGF6, FXR1, DNAJC4, NPIPB5, EEIG1, SLC75A1, MIEF1, CYTIP, ARFGEF1, ZNF75A, SMIM12, ETS1, GPSM3, XKR8, UIMC1, UQCC1, SPPL2C, RBBP4, HIKESHI, TPI1, RAF1, GFPT1, NFATC1, CANX, OFD1, CD37, TUBA1A, TMEM80, PLCL2, EMC3, SPAG1, MTX1, CST2, RPL36AL, CALB2, ABCF1, CELA1, MAPRE1, EXOC4, MAP2K7, GPBP1L1
